Paper: PMC10706912
Gene lists read by software from the paper's tables and supplementary files (Rummagene). Names were converted to human gene symbols, whatever the organism studied; row order is not kept.

Column: ijms-24-16964.nxml--Protein
Caption: selected proteins known to contain experimentally validated TBMs, and the results are shown in **Table 2**  Canonical TBMs. For easy viewing, only peptides with TTS values above 0.35 are shown here. The entire table can be found in Table S13BP2MCL1NUMA1AXIN1TERF1FAT4DISC1BABA1LKB1AMPK
Genes (7): STK11 DISC1 NUMA1 MCL1 TERF1 AXIN1 FAT4
